Gene lists read by software from the paper's tables and supplementary files (Rummagene). Names were converted to human gene symbols, whatever the organism studied; row order is not kept.

Genes (44): AKT1, ASXL1, ATM, BCL2, BRAF, CBL, CDKN2A, CEBPA, CREBBP, CTNNB1, DNMT3A, EZH2, FBXW7, FGFR3, FLT3, GATA1, GNAS, HRAS, IDH1, IDH2, JAK2, KIT, KRAS, MED12, MPL, MYD88, NF1, NOTCH1, NPM1, NRAS, PAX5, PDGFRA, PIK3CA, PTEN, PTPN11, RUNX1, SETD2, SF3B1, STAG2, STAT3, TET2, TNFAIP3, TP53, WT1
Column: CTM2-10-e222-s002.xlsx-Sheet1-Supplementary_Table_2_List_of_CH-Associated_Genes_Covered_by_GeneseeqPrime_Panel
Caption: SUPPORTING INFORMATION  Click here for additional data file

Genes (236): ABCB1, ABCB4, ADGRB3, AKT1, AKT3, ALK, AMER1, APC, ARAF, ARID1B, ARID2, ASXL1, ATIC, ATM, ATR, ATRX, AURKB, AXIN2, AXL, BARD1, BCL2, BCR, BLM, BRAF, BRCA1, BRCA2, BRD4, BRIP1, BUB1B, CBL, CCN6, CDH1, CDK12, CDK4, CDKN1B, CDKN1C, CDKN2A, CDKN2B, CDKN2C, CEP57, CHD4, CHEK1, CHEK2, CREBBP, CSF1R, CTCF, CTLA4, CTNNB1, CYP2A7, CYP2C9, DAXX, DENND1A, DICER1, DNMT3A, DPYD, EGFR, EP300, EPAS1, EPHA2, EPHA3, EPHA5, ERBB3, ERBIN, ERCC2, ERCC4, ERCC5, ESR1, ETV1, EXT2, EZH2, FANCD2, FANCE, FANCF, FANCI, FANCM, FAT1, FBXW7, FGFR1, FGFR2, FGFR3, FGFR4, FH, FLT1, FLT3, FLT4, FOXP1, GATA1, GATA2, GATA3, GATA4, GATA6, GNA11, GNAS, GRIN2A, GRM3, GRM8, HDAC2, HGF, HNF1A, HRAS, IDH1, IDH2, IFNGR1, IGF1R, INPP4B, JAK1, JAK2, JAK3, JARID2, KDM5A, KDR, KIT, KMT2A, KMT2B, KRAS, LHCGR, LRP1B, LZTR1, MAP3K1, MDM4, MECOM, MED12, MEF2B, MEN1, MET, MITF, MLH1, MLH3, MLLT3, MPL, MRE11, MSH6, MTOR, MUTYH, MYCL, MYCN, MYD88, NAT1, NBN, NF1, NF2, NFKBIA, NOTCH1, NOTCH2, NPM1, NRG1, NSD1, NTRK1, NTRK2, NTRK3, PAK3, PALLD, PAX5, PDCD1, PDE11A, PDGFRA, PDGFRB, PGR, PHOX2B, PIK3C3, PIK3CA, PIK3R2, PKHD1, PLK1, PMS2, POLE, POLH, POT1, PPARD, PPP2R1A, PRDM1, PRF1, PRKACA, PRKDC, PRKN, PRSS1, PTCH1, PTEN, PTPN11, PTPN13, QKI, RAD50, RAD51D, RAD54L, RARA, RB1, RECQL4, RELN, RET, RHOA, RICTOR, RNF43, ROS1, RPTOR, RUNX1, RUNX1T1, SBDS, SDHB, SETBP1, SETD2, SF3B1, SGK1, SMAD3, SMAD4, SMARCA4, SMARCB1, SMO, SOS1, SOX2, SPOP, SRC, STAG2, STAT3, STMN1, SUFU, TEK, TET2, THADA, TNFAIP3, TNFRSF11A, TNFRSF14, TNFSF11, TOP2A, TP53, TSC1, TSC2, TTF1, TUBB3, U2AF1, UGT1A1, WRN, WT1, XPC, YAP1, ZNF217, ZNF703
Column: CTM2-10-e222-s003.xlsx-Sheet1-Unnamed_1
Caption: SUPPORTING INFORMATION  Click here for additional data file

Paper: PMC7654627
